Paper: PMC12721337
Gene lists read by software from the paper's tables and supplementary files (Rummagene). Names were converted to human gene symbols, whatever the organism studied; row order is not kept.

Column: HUMU-2025-6484814-s002.xlsx-Table_S1-Table_S1_Primers_used_in_the_study
Genes (13): UNC13B MPHOSPH6 CLK2 SEMA4A MAP4K4 RPGRIP1L MAP9 VIM UTP20 CHMP4C GUSB IFT57 SCML1

Column: HUMU-2025-6484814-s002.xlsx-Table_S2-Table_S2_Statistically_significant_downregulated_genes_as_compared_to_both_controls
Genes (306): NT5C1A MAP2 ACO1 EIF5A2 KCNK6 CYP2J2 AIM2 SDR42E1 ZBED2 PADI2 RASA2 PAX8 GVQW3 MOK CPM ANKRD18B CNKSR2 PRKACB BICDL1 IPCEF1 FMO4 CHMP4C STEAP1B IL1A JAZF1 TRIB1 RAPGEF5 NECAB1 JCHAIN KIF16B STAC3 TVP23C MRPL23 CEP15 ENDOD1 MAP9 ENPP5 IFNG PLCXD2 SLFN12L KATNAL2 LRRC8C DNAJC6 CCDC15 TLR4 IFT54 CYP2U1 MYO10 ZNF358 WFDC2 SIGLEC14 EPHA4 DACT1 TP73 SHTN1 PLEKHA7 ID2 ZNF726 TNIP3 CYP1A1 PPIC DMTN DHRS9 PTPRG LRRK2 CD163L1 SELL NEK4 GPRIN3 PCDH9 TNC TTLL7 SAMD12 GBP3 ZNF492 ZNF354C PCNX2 AMH NLRP3 TBC1D8B RADX MOB3B ZNF112 MACROD2 AMDHD1 TNFSF8 SLC27A2 CD24 EHHADH CD101 CPS1 MDH1B IQCK CD180 KANK1 PLAC8 NETO1 FAM153A MORC4 CCR2 PRELID2 MT1F ARRDC3 SLFN5 POU3F1 RNF144B CHPT1 MTTP PHF20 ZNF804A FAIM ELL2 RPS6KL1 GAP43 MMP7 GPR34 ZDHHC23 COQ2 TXLNB SNX24 CYP3A4 CARD6 SNX9 APP PARD6G ANKEF1 PLS1 SYTL2 ACOT1 PIR BHLHA15 IFIT1 ZBP1 IL12B JAKMIP2 TMEM74 TCEAL9 SDC4 CCDC88A SEMA3D SLC2A13 IMPACT NUP62CL RHEX SGK1 VIM CLDN23 ST8SIA5 MAN2A1 TTC8 LGALS3BP SCIN SERPINI1 HSPBP1 RAB30 ZNF257 MPEG1 SLC12A3 AKAP7 PIK3CG CEP162 ID1 ZNF300 C8orf88 HERC6 NCEH1 CFAP20DC CD200R1 TXNDC5 LACC1 DNAJC12 MAP4K4 BPGM AQP3 CD9 GAPT PIGK BBS9 MYRIP TRPC1 OSCP1 CAPN2 IGLL5 MYH15 ZC4H2 DCC RTKN2 BEX3 ZNF626 MT1E GUCA1B F13A1 OGFRL1 ZNF285 CD38 CNN3 OVCH1 ENTPD7 SPATA7 NPHP1 GPR18 ZNF583 MORN2 MRAS MAP3K21 FCRL4 PTHLH BEND4 ZNF629 DEPTOR ATP8B1 SLC37A2 F2R BBOF1 TRIM61 SNTB1 FCRL2 CD96 DCHS2 MNS1 HBD FNIP2 TBC1D3F ACSM3 KCNA2 ZNF682 CA2 NAP1L2 RBMS2 SYCP2L RPGRIP1L SYNE2 PAIP2B AKAP3 BBS5 RHOU MORN4 TSPAN5 LRRC31 AASS CEP70 CHST12 TENT5C ASRGL1 HHLA2 CEP128 GALC LRRCC1 MYBPC2 ZNF595 CLEC2D DNAL1 ABTB2 BEX2 HNF1B HERC5 PGBD1 FRK NME7 SCML1 CTTNBP2 ZFP28 PRDM1 NMRK1 SLCO4C1 ITGA1 OAT UACA GPM6A ZNF879 UNC13B TSPAN1 EPB41L5 RB1 SMIM10 HGF SAMD9L TCTN2 TRDMT1 FRMD3 CASK PTPDC1 AKR1C2 LAMP5 VPS50 BMP6 ADRB2 ZNF532 FCRL5 MET ZNF677 GNB4 ZBTB20 IFT57 MINAR1 SEMA4A EXOC6B CKMT1B ACVR1B ZMAT1 GRPR HPSE HORMAD1 RASSF6 UTP20 ANKRD20A1

Column: HUMU-2025-6484814-s002.xlsx-Table_S2-Unnamed_1
Genes (308): IL12B ZNF583 CYP3A4 TNFSF8 SLCO4C1 SEMA4A PLAC8 MRAS SCML1 CHST12 IQCK MYBPC2 SNX24 CD163L1 UNC13B AMH SYNE2 TMEM74 ASRGL1 STEAP1B PIGK NLRP3 GPRIN3 FCRL4 CEP70 ACOT1 ARRDC3 ZNF726 FRMD3 F2R PRDM1 ZNF492 SGK1 AQP3 ITGA1 BEX2 CEP128 PIK3CG MAP2 SCIN SNTB1 TENT5C GPM6A IFNG SAMD12 AKAP3 ENTPD7 MYRIP SNX9 IL1A LRRC31 MORN4 BHLHA15 CD101 CYP2U1 MMP7 DEPTOR OSCP1 SDR42E1 MINAR1 GPR18 FAIM KCNA2 RB1 RADX CD200R1 TNIP3 KCNK6 RTKN2 TXLNB LGALS3BP CCDC15 IGLL5 ID1 LRRK2 ZBED2 CKMT1B SLFN12L BEX3 NUP62CL PTHLH EIF5A2 KIF16B TXNDC5 LRRC8C MT1F WFDC2 CD9 CPS1 ANKRD20A1 ACSM3 CHPT1 MRPL23 IFT54 IFT57 ACO1 PTPDC1 ZNF285 RAPGEF5 MET EXOC6B SLC27A2 ZDHHC23 ANKRD18B OGFRL1 BMP6 MAN2A1 RHEX PRKACB ZNF804A OAT ELL2 MDH1B BEND4 MOB3B FAM153A AMDHD1 CYP2J2 BPGM JCHAIN SELL PHF20 DCC NCEH1 ZC4H2 GNB4 SLC37A2 SHTN1 HORMAD1 LAMP5 SYCP2L DCHS2 DHRS9 FCRL2 CASK CD96 GUCA1B ABTB2 FCGR2C RASA2 MYH15 TBC1D8B RHOU UACA PCDH9 CLDN23 BBS5 BBOF1 PPIC CTTNBP2 DMTN RPGRIP1L ZNF532 CD180 ID2 NPHP1 IMPACT CFAP20DC POU3F1 MOK HSPBP1 NT5C1A HHLA2 TBC1D3F SIGLEC14 TRPC1 CEP15 SDC4 PLCXD2 HERC5 PLEKHA7 SMIM10 MAP9 HGF CCR2 EHHADH HNF1B MTTP MORN2 ZNF358 UTP20 CD24 NEK4 KATNAL2 TSPAN5 F13A1 TRDMT1 TTC8 GAP43 PAIP2B AIM2 VPS50 CARD6 SERPINI1 PAX8 DNAL1 IPCEF1 ENPP5 ZNF300 PTPRG TCTN2 ZNF879 CLEC2D ADRB2 ST8SIA5 CA2 SAMD9L DACT1 ZNF626 RBMS2 FRK PIR STAC3 PCNX2 NETO1 ZBTB20 C8orf88 GBP3 AKAP7 TRIM61 CD38 MPEG1 TNC TSPAN1 SYTL2 RPS6KL1 ZNF677 GPR34 EPB41L5 MNS1 TLR4 FCRL5 PRELID2 CAPN2 DNAJC12 CPM MT1E NME7 IFIT1 AASS RNF144B RAB30 COQ2 GALC CNN3 SLFN5 CEP162 TCEAL9 SLC2A13 CHMP4C ZNF682 SPATA7 ATP8B1 BICDL1 LRRCC1 PARD6G MORC4 MACROD2 KANK1 LACC1 BBS9 JAZF1 ZMAT1 HBD MYO10 ZNF257 ZFP28 ANKEF1 NMRK1 PGBD1 HPSE FMO4 JAKMIP2 SEMA3D TVP23C CYP1A1 SLC12A3 NECAB1 FNIP2 AKR1C2 ENDOD1 ZBP1 CLECL1 RASSF6 NAP1L2 MAP3K21 EPHA4 CCDC88A GAPT ZNF354C MAP4K4 DNAJC6 TTLL7 TRIB1 VIM CNKSR2 PADI2 ZNF629 GRPR HERC6 ZNF112 PLS1 GVQW3 OVCH1 ACVR1B ZNF595 TP73 APP

Column: HUMU-2025-6484814-s002.xlsx-Table_S3-Table_S3_Statistically_significant_upregulated_genes_as_compared_to_both_controls
Genes (413): NOVA1 TRIM7 MXRA8 CREB5 PSTPIP2 ADAMTS6 MYLK3 DNASE1L3 CXCL10 GABBR1 CYP2S1 OPRK1 NMUR1 TFPI2 GIPR SHISA3 MEST PGLYRP4 CYRIA FAM43A AMPD3 SLC9A5 C4orf50 EVC TLCD5 OTUD7A OCLN SYTL4 PAPLN TTC28 CBS DOCK5 GIMAP7 CXADR SHISA8 SIGLEC5 IRAK2 GPSM1 CMKLR1 FRMD4B NPNT FYN RAI14 SLC23A2 CDKL5 ADCY1 AP3M2 IL9R CAPN14 FFAR1 NR5A1 TTN EPB41L4B HHEX SLAMF6 TGM5 CYBRD1 ADAMTS10 SYPL2 C1orf21 LOXL3 AIF1 SAMSN1 GLB1L3 CNBD2 ZYG11A POU6F1 DMRT1 ICOS CKLF TSC22D3 RILPL1 TACSTD2 CDH1 HLA-DOB DNAH17 ANKRD37 ISYNA1 TTYH2 ISX JAKMIP1 IL31RA PPEF1 CD109 PTPN3 TSNARE1 PXDN ADGRL1 ZC3H12C MS4A7 TMCC2 LEF1 LAMB1 GCSAM AFAP1 CIMAP3 CADM3 TNFRSF19 NRCAM COL6A2 BCR ARHGAP29 SLC28A3 SYNPO CCNI2 MED13L CCL20 CORO2A PLAG1 MACROH2A2 NFIX WWC3 DPYSL4 BAHCC1 GP1BA GPR160 TK2 PNPLA3 PRUNE2 SMIM3 IL18R1 CNNM4 CPNE2 TOM1 CMTM1 HES7 MARK1 LBH GEM SPATA31D1 GLT1D1 COL5A3 DPYSL3 HES1 FCER1A NIPAL1 ST3GAL6 NRXN3 SPECC1 TENM3 DNHD1 SOWAHB POTEH STX1B TP53INP2 IFNGR1 KCNA1 DAPK2 TDRD10 IL16 MATK ITGA8 CYTH3 F8 ALPK2 SERPINB10 CYB5R2 RHOB ATP1A4 NME8 SLC25A29 CR2 MYOZ1 ASPNAT JHY COL6A1 ABTB1 GIMAP1 GXYLT2 PDE4D GIMAP6 SCARF1 PLA2G4C DMKN POTEM CMTM3 ARHGEF35 PIK3R5 BCL6B DPF3 RNF144A MYB IRF2BP2 DNMBP LGALS2 CRACD STUM WHRN SULF1 PRKCA SHE H2AC12 TUBA8 FABP6 NOXA1 KCNA6 FANK1 UBASH3B MYO7B FUCA1 FES SMPDL3A PLPP2 PRAM1 SPSB1 EVL ARHGAP44 NRG2 CSTA CCR7 LST1 ANGPTL2 SV2B RGS6 FIGN MDGA1 APBB1 HSPG2 CTBP2 LGALS14 CDH17 PIK3IP1 HLA-DQB1 YPEL3 ARTN NBPF14 JPH1 MSRB3 ZNF362 CDK5R1 ISL2 HIC1 SETD7 KIAA1549L ANKRD13B IGSF3 PTPRS PC MRC2 HCK WNT3 CARD9 NPDC1 IL13RA1 CIITA HECW2 AGPAT5 THBD GIMAP4 ITPKB ARHGEF40 BCAS1 FAM167A IL7R SLC16A14 MYH10 RAB34 SLC4A8 NACC2 XCL2 GIMAP8 COL22A1 HMX3 HSBP1L1 PPM1L HSPB1 BANK1 BCL11B CDH2 CFP LILRA2 SMO MYO18B FAM171A1 CACNA1E MICAL3 INPP5F GJB2 DNAI2 RASGRP4 CASQ1 KCNIP2 CCL5 ACRBP TCF7 NCS1 CD93 PPP1R9A IL13 SEMA3B CNGA1 ERCC6 CHST4 GIMAP5 PHKA1 PTK2 TOX2 LARGE1 DOCK4 RNF130 NOL4L COL4A3 GRAMD1B ADGRE2 SRGAP3 SLC22A23 HMX2 HEPH LURAP1L NR5A2 FFAR2 AFAP1L2 LIPH SERPINB2 MAGI1 GATA3 RAB37 BCL2L10 TARBP1 AMER2 CSF1R CTIF EVA1B HTR2B BAG3 GATA6 HLA-DRB5 PTGIR SLC6A4 GALNT14 PASK BMP4 CRMP1 TVP23A LZTS2 IGF2BP1 KLHL6 ULBP2 CLMB EVC2 C2orf72 PPP1R3G GLB1L2 SPESP1 GPRC5A NIPAL4 AARD ASIC1 LCP2 NRARP GGTA1 CBLB CCDC74A RORA CCDC74B HLA-DQA1 BCAT1 RASSF4 MYO1F RAB11FIP4 BHLHE40 AFF3 YPEL1 IL22RA2 IRGM TPRG1 IL12RB2 DOCK6 SAMD14 CLIC6 IGSF9B ARHGEF17 TAGAP APOLD1 CRLF2 CABYR KALRN CX3CR1 CD22 GSN NEURL1 MDK SYNPO2L TNFRSF14 AKR1C1 TWSG1 TRPM2 NEXMIF ARHGAP32 DMXL2 FBRSL1 SLC29A2 KLF8 WWC1 ADGRD1 TESC CLCN4 BLK SLC16A11 KLHL24 EEIG1 ADAMDEC1 GPR153 EPB41L3 FGFRL1 EBI3 MUC19 ACTN3 TMPRSS3 HAVCR2 RS1 CD84 DNAH7

Column: HUMU-2025-6484814-s002.xlsx-Table_S3-Unnamed_1
Genes (414): TUBA8 ZC3H12C PTK2 ARHGAP44 LOXL3 F8 NR5A2 FFAR1 SPSB1 FCER1A TTC28 CACNA1E GXYLT2 CR2 CARD9 MYH10 PAPLN LGALS14 MYOZ1 HECW2 DNAH17 IRF2BP2 BCL11B MDK PLPP2 CBLB KLF8 IRAK2 AMER2 CYRIA POTEM AKR1C1 ANKRD13B IRGM DPF3 GALNT14 IL13 PTPN3 WWC1 MED13L SPATA31D1 COL22A1 IGF2BP1 CD109 SLC16A14 ST3GAL6 CCL5 HMX2 GJB2 FYN IL9R CORO2A TNFRSF19 TMPRSS3 CDH17 OPRK1 FUCA1 LARGE1 EPB41L4B GPRC5A PLAG1 CREB5 ALPK2 SHE WHRN ARHGEF35 CDK5R1 IL31RA HEPH PC AMPD3 CDH2 ARTN FANK1 IL12RB2 NEXMIF HSPG2 EVL MACROH2A2 BAG3 CD84 AIF1 INPP5F CIMAP3 JHY NOXA1 NPDC1 GATA6 MYL12BP2 SYNPO TK2 DPYSL4 DMKN RNF130 KLHL6 CYP2S1 TRPM2 ADAMTS6 CNBD2 ADGRE2 FES NME8 LST1 CMTM1 ZYG11A IGSF3 PGLYRP4 KALRN TRIM7 ADGRD1 GIMAP1 RS1 DOCK4 YPEL1 EVC2 PASK CFP BCL2L10 IL16 PRKCA PSTPIP2 SERPINB10 ADAMDEC1 SHISA3 TPRG1 GLB1L3 DOCK6 EBI3 AFAP1 LZTS2 HES1 CABYR CCDC74A PTPRS MYO18B IL13RA1 TTYH2 SHISA8 ABTB1 RAI14 MSRB3 NRG2 BAHCC1 EVA1B HLA-DOB CCL20 APBB1 NCS1 CMKLR1 SPECC1 GIMAP4 MS4A7 SLC6A4 BCL6B DNMBP ISL2 PRAM1 OCLN PXDN RASSF4 FIGN ZNF362 ARHGEF17 C1orf21 SLC23A2 GIPR IFNGR1 ASIC1 NRXN3 C2orf72 PRUNE2 BMP4 PIK3R5 SLC28A3 JPH1 GLB1L2 NOL4L CDH1 TTN GPSM1 CNNM4 AFF3 SYTL4 PNPLA3 AP3M2 SLC9A5 LAMB1 SYPL2 LILRA2 CRACD POU6F1 TLCD5 ITGA8 AARD ARHGAP32 HLA-DRB5 CCNI2 SLC16A11 HLA-DQA1 HCK ARHGAP29 WNT3 TENM3 EEIG1 UBASH3B CAPN14 CYB5R2 MEST CMTM3 HSBP1L1 CYBRD1 YPEL3 HHEX CRMP1 SAMD14 DNAI2 TMCC2 ULBP2 FRMD4B GIMAP5 SLAMF6 BCR KCNIP2 NR5A1 HTR2B KIAA1549L SV2B GIMAP7 CXCL10 LBH SERPINB2 BHLHE40 DOCK5 RILPL1 ANKRD37 SULF1 CBS LEF1 CNGA1 NIPAL4 NRARP RGS6 CX3CR1 LURAP1L FAM171A1 NIPAL1 XCL2 TSNARE1 TOX2 CADM3 CKLF SIGLEC5 MARK1 ISX CPNE2 ADCY1 TNFRSF14 PHKA1 DNAH7 CXADR PPEF1 GRAMD1B FFAR2 SMIM3 GABBR1 STX1B MYLK3 HIC1 FGFRL1 MYO1F THBD BCAT1 HLA-DQB1 NEURL1 CCDC74B RASGRP4 PPP1R9A BANK1 CD22 MXRA8 TWSG1 GGTA1 EPB41L3 SRGAP3 SLC25A29 HES7 ISYNA1 FABP6 DMXL2 SMPDL3A RORA OTUD7A IGSF9B ADGRL1 HAVCR2 CSTA SLC4A8 MICAL3 MYO7B IL22RA2 NMUR1 RNF144A DMRT1 TOM1 WWC3 GSN RAB11FIP4 IL18R1 GATA3 MAGI1 CSF1R PPM1L LCP2 AFAP1L2 TACSTD2 ERCC6 COL6A1 CRLF2 HMX3 TESC COL6A2 LGALS2 ARHGEF40 PTGIR STUM PDE4D RHOB PPP1R3G KLHL24 CD93 BLK JAKMIP1 SETD7 CASQ1 GIMAP8 SMO KCNA6 APOLD1 BCAS1 CYTH3 HSPB1 TCF7 FBRSL1 IL7R MUC19 MYB CLCN4 AGPAT5 NPNT CLMB DAPK2 C4orf50 DNASE1L3 ATP1A4 RAB37 TDRD10 CLIC6 SAMSN1 POTEH GP1BA ACRBP ACTN3 EVC TARBP1 CCR7 NFIX SEMA3B GIMAP6 GPR153 CTBP2 SOWAHB CDKL5 COL5A3 RAB34 TAGAP DPYSL3 H2AC12 GPR160 GEM ADAMTS10 PIK3IP1 KCNA1 DNHD1 MRC2 SCARF1 NRCAM ITPKB TGM5 TFPI2 ASPNAT CIITA FAM167A PLA2G4C CHST4 GLT1D1 SLC29A2 TSC22D3 CTIF TP53INP2 SYNPO2L LIPH FAM43A ICOS GCSAM COL4A3 SPESP1 NACC2 MATK NOVA1 ANGPTL2 SLC22A23 MDGA1 NBPF14 TVP23A
